Source: Rummagene, which extracts columns of genes from supplementary tables. Genes are given as human symbols even where the study used another organism, and not in the table's order.

Genes (11): GPC3 CD33 ROR1 SDC1 ERBB2 KLRK1 PSCA EGFR CD4 IL3RA CD19
Column: JIR2018-4054815.nxml--Gene
Caption: (b) Chimeric antigen receptorsCD19EGFRCD19, antimesothelinCD19 and IL-15 with iC9 suicide geneROR1CD22 and CD19-ENGCD123CD20CS1CD4PSCANKp44CD19 and HER2CD138ErbB2GD2CD33NKG2DHER-2TRAIL-receptor 1GPC3

Paper: PMC6166361
